Source: Rummagene, which extracts columns of genes from supplementary tables. Genes are given as human symbols even where the study used another organism, and not in the table's order.

Genes (6): AQP4, BDNF, CACNA2D1, KCNH8, MAP2, SLC1A2
Column: Table_1.DOCX-0-Gene
Caption: method and normalized to β-actin mRNA. All primers used for RT-qPCR are listed in **Supplementary Table S1**  Click here for additional data file

Paper: PMC7461998
